Paper: PMC7269004
Gene lists read by software from the paper's tables and supplementary files (Rummagene). Names were converted to human gene symbols, whatever the organism studied; row order is not kept.

Column: 12014_2020_9281_MOESM3_ESM.xlsx-AS_OA-Gene_Symbol
Caption: and then followed by LC–MS/MS experiments, resulting in the identification of 569 proteins and 610**3**  Additional file 3: Table S3. Differentially expressed proteins (DEPs) in AS vs OA, AS vs gout, and AS vs RA comparison sets, defined as the proteins with > 1.5-fold-change and < 0.05 p-value. Gene symbols, Log2 fold-change and descriptions of the proteins are provided
Genes (181): A2M, ACAN, ACTB, ACTG1, ADAMTS1, AHNAK, ALDOA, ANXA1, ANXA2, APCS, APOA1, APOC3, APOE, APOL1, APOM, AXDND1, AXL, AZGP1, BST1, C1QA, C4A, C9, CADM1, CALM3, CAPG, CAT, CCL14, CCN2, CD55, CD59, CDV3, CFD, CFHR5, CFL1, CHI3L2, CILP, CILP2, CLEC3B, COL18A1, COL1A1, COL1A2, COL3A1, COL4A2, COL5A1, COMP, CPB2, CRTAC1, CSPG4, CST3, CTBS, CTSB, DCD, DEFA3, DKK3, EFEMP1, ENO1, ENPP2, F5, FABP5, FAH, FCGBP, FCGR3A, FCGR3B, FGA, FGB, FGG, FLNA, FMOD, FN1, FOLR3, FTL, GAPDH, GGH, GLIPR2, GP1BA, GPLD1, GUCA2A, H1-4, H1-5, H4C1, HABP2, HAPLN1, HGFAC, HLA-A, HP, HSP90AA1, HSPA1B, HSPA8, HSPG2, HTRA1, IGFBP4, IGFBP6, IGFBP7, ISLR, LCN1, LCP1, LDHB, LPA, LRG1, LRP1, LSP1, LTBP2, LTF, LUM, LYVE1, LYZ, MBL2, ME1, MGP, MMP1, MMP3, MMP8, MNDA, MSN, MYH9, MYO15A, MYOC, NCAM1, NUCB1, PDIA3, PEPD, PFN1, PGAM1, PGK1, PIKFYVE, PIP, PLA2G2A, PLXDC2, PON1, PPIA, PROC, PROZ, PTGDS, PVR, RARRES2, RBP4, REG1A, RNASE1, RNASE2, ROCK2, S100A12, S100A4, S100A7, S100A8, S100A9, SAA4, SERPINA10, SERPINA4, SERPINA5, SERPINA6, SERPINF2, SH3BGRL3, SHBG, SIGLEC16, SIRPA, SOD3, SPARC, SPARCL1, SPP2, TAF1A, TAGLN2, TF, TGFBI, THBS4, TKT, TMSB10, TMSB4X, TNC, TPI1, TPM4, TRIM17, TTR, UBA52, VCAN, VCL, VIM, YWHAB, YWHAE, YWHAG, YWHAH, YWHAZ

Column: 12014_2020_9281_MOESM3_ESM.xlsx-AS_Gout-Gene_Symbol
Genes (215): A2M, ACAN, ACTB, ACTG1, ACTN4, ACTR2, ACTR3, ADAMTS13, ADIPOQ, ALDOA, ANG, ANXA1, ANXA2, ANXA3, APCS, APEX1, APOA1, APOC1, APOC2, APOC3, ARG1, ARHGAP31, ARHGDIA, ARHGDIB, ARPC1B, ARPC3, ATRN, AXDND1, AXL, B2M, BASP1, BCHE, C1QA, C1QB, C1QC, C1R, C4A, C4BPA, C9, CADM1, CALML5, CAMP, CAP1, CAPG, CASP14, CAT, CCL14, CCL18, CCN2, CD59, CD84, CDA, CDV3, CFHR5, CFL1, CHAD, CHI3L1, CHL1, CILP, CILP2, CLIC1, COL18A1, COL1A1, COL3A1, COL5A2, COL6A1, COMP, CORO1A, CRIP1, CRISP3, CRP, CSTA, CTSB, CTSG, DKK3, DSC1, ENO1, ERH, EZR, F13B, FABP5, FAH, FCGR3B, FKBP1A, FMOD, FN1, FOLR3, FTH1, FTL, GABRG1, GDI2, GLRX, GMFG, GOLM1, GSTO1, GUCA2A, H1-3, H1-4, H1-5, H2AC20, H2BC14, HLA-A, HNRNPA1, HNRNPU, HP, HSPA1B, HSPA5, HSPA8, HSPG2, HTRA1, ICAM2, IDH1, IGFALS, IGFBP2, IGFBP4, IGFBP6, IGFBP7, LASP1, LCN1, LCP1, LDHB, LGALS1, LMNA, LMNB1, LPA, LSP1, LTBP1, LTBP2, LYVE1, MBL2, MDH1, MGP, MIF, MMP1, MMP3, MNDA, MPO, MSN, MTPN, MYH9, MYL12A, MYL6, NCF1, NHERF1, NPC2, NPM1, NUCLEOLIN, ORM1, PDIA3, PEPD, PFN1, PGAM1, PGK1, PIKFYVE, PLA2G2A, PLEC, PPIA, PRAP1, PRDX2, PROZ, PSAP, PSMA6, PTMA, PVR, QSOX1, RARRES2, RBP4, REG1A, RETN, RNASE1, RNASE2, RNASE3, RNASE4, RNASET2, RNH1, S100A4, S100A6, S100P, SAA1, SAA4, SEMA4B, SERPINA4, SERPINB1, SH3BGRL, SH3BGRL3, SLURP1, SOD1, SOD3, SPP1, SPP2, STMN1, TAF1A, TALDO1, TF, TFRC, TGFBI, TKT, TMSB10, TMSB4X, TNC, TPI1, TPM3, TRIM17, TYMP, UBA52, UBE2V1, UGP2, VCAN, VIM, VNN1, VSIG4, WDR1, YWHAB, YWHAQ, YWHAZ

Column: 12014_2020_9281_MOESM3_ESM.xlsx-AS_RA-Gene_Symbol
Genes (218): A2M, ACTA1, ACTB, ACTG1, ACTN1, ACTN4, ACTR2, ACTR3, ADAMTS1, ADAMTS13, ADIPOQ, AHNAK, ALDOA, ANP32A, ANXA1, ANXA2, ANXA3, APCS, APEX1, APOA1, APOF, APOL1, ARHGAP31, ARHGDIA, ARHGDIB, ARPC1B, ARPC3, ARPC5, AXDND1, AZU1, BST1, C1R, C1S, C3, C4A, C4B, C4BPA, C9, CADM1, CALM3, CALR, CAPG, CAT, CCL18, CD14, CD248, CDA, CDH13, CDV3, CFB, CFHR2, CFHR5, CFI, CFP, CHL1, CLU, CNDP1, CNTN1, COL1A1, COL3A1, COL5A2, COMP, CORO1A, CPB2, CPPED1, CRIP1, CRP, CSPG4, CST3, CTSB, CTSG, CTSZ, DBH, DCD, DKK3, ENO1, ERH, EZR, F13A1, F5, FGFR1, FGL2, FN1, FTH1, GABRG1, GDI2, GLRX, GOLM1, GP1BA, GPI, GSTO1, GSTP1, GUCA2A, H1-5, H2AC20, H2BC14, H4C1, HLA-A, HNRNPA1, HP, HP1BP3, HSP90AA1, HSPA1B, HSPA5, HSPA8, HTRA1, IDH1, IGF1, IGF2, IGFBP5, ITIH2, JCHAIN, KRT2, LBP, LCP1, LDHA, LGALS1, LGALS3BP, LMNA, LMNB1, LPA, LRG1, LSP1, LTA4H, LTF, MARCO, MASP1, MBL2, ME1, MMP1, MMP3, MMP8, MMRN1, MNDA, MPO, MRC2, MSN, MYH9, MYL6, NCAM1, NHERF1, NRP1, NUCLEOLIN, NUMA1, ORM1, ORM2, P4HB, PARK7, PDIA3, PEBP1, PEPD, PFN1, PGAM1, PGD, PGK1, PGLYRP2, PKM, PLA2G2A, PLA2G7, PLTP, PLXDC2, PPIA, PRG4, PSAP, PSMA5, PSMA6, PTMA, PTPN6, PZP, QSOX1, RBP4, REG1A, RETN, RNASE3, RNASET2, RNH1, RPL29, S100A6, S100A8, S100A9, SAA1, SAA2, SBSN, SELL, SERPINA10, SERPINA4, SERPINA5, SERPINA6, SERPINB1, SERPIND1, SERPINF1, SERPINF2, SERPING1, SH3BGRL3, SHBG, SIGLEC16, SOD1, SSC5D, TALDO1, TBCA, TF, TGFBI, TIMP1, TKT, TNC, TPI1, TPM4, TRIM17, TTR, UGP2, VCL, VIM, VSIG4, VWF, WDR1, YWHAB, YWHAE, YWHAZ

Column: 12014_2020_Article_9281.nxml--Gene_symbol
Caption: group, 456 proteins and 5313 peptides in the OA group, and 873 proteins and 8**2**  List of proteins with increased levels in the synovial fluid of ankylosing spondylitis patient group vs other disease groupsHPMMP3CFHR5C9MBL2C4AAPCSMMP1
Genes (8): APCS, C4A, C9, CFHR5, HP, MBL2, MMP1, MMP3

Column: 12014_2020_9281_MOESM2_ESM.xlsx-Sup_Table_2a_AS_vs_OA-Unnamed_1
Caption: group, 456 proteins and 5313 peptides in the OA group, and 873 proteins and 8**2**  Additional file 2: Table S2. Quantifiable protein list of AS patient group versus three different control groups (OA, gout and RA), showing 385, 500, and 485 quantifiable proteins for AS vs OA, AS vs gout, and AS vs RA comparison sets, respectively. Protein accession number, gene symbols, fold-change, and p-value are provided
Genes (376): A1BG, A2M, ABI3BP, ACAN, ACTB, ACTG1, ADAMTS1, ADIPOQ, AFM, AGT, AHNAK, AHSG, ALCAM, ALDOA, AMBP, ANG, ANPEP, ANXA1, ANXA2, APCS, APOA1, APOA2, APOA4, APOB, APOC2, APOC3, APOD, APOE, APOF, APOH, APOL1, APOM, ARHGAP31, ATRN, AXDND1, AXL, AZGP1, B2M, BCHE, BST1, BTD, C1QA, C1QB, C1QC, C1R, C1RL, C1S, C2, C3, C4A, C4B, C5, C6, C7, C8A, C8B, C8G, C9, CADM1, CALM3, CALML5, CALR, CAPG, CAPN1, CAT, CCL14, CCN2, CD14, CD163, CD248, CD44, CD55, CD59, CD5L, CD84, CD93, CDH13, CDH5, CDV3, CFB, CFD, CFH, CFHR1, CFHR2, CFHR5, CFI, CFL1, CFP, CHAD, CHI3L1, CHI3L2, CHL1, CILP, CILP2, CLEC3B, CLU, CNDP1, CNTN1, COL18A1, COL1A1, COL1A2, COL3A1, COL4A2, COL5A1, COL5A2, COL6A1, COL6A3, COLEC11, COMP, COTL1, CP, CPB2, CPN1, CPN2, CRISP3, CRTAC1, CSF1R, CSPG4, CST3, CST6, CSTA, CTBS, CTSB, CTSZ, DAG1, DBH, DCD, DCN, DEFA3, DKK3, DSC1, DSC3, DSP, ECM1, EFEMP1, ENO1, ENPP2, F10, F11, F12, F13A1, F13B, F2, F5, F9, FABP5, FAH, FBLN1, FBN1, FCGBP, FCGR2A, FCGR3A, FCGR3B, FCN3, FETUB, FGA, FGB, FGFR1, FGG, FGL2, FLNA, FMOD, FN1, FOLR2, FOLR3, FSTL1, FTL, GABRG1, GAPDH, GC, GDI2, GGH, GLIPR2, GOLM1, GP1BA, GPLD1, GPX3, GRN, GSN, GUCA2A, H1-4, H1-5, H2AC20, H2BC14, H4C1, HABP2, HAPLN1, HEG1, HGFAC, HLA-A, HP, HPX, HRG, HSP90AA1, HSPA1B, HSPA5, HSPA8, HSPG2, HTRA1, ICAM1, ICAM2, ICOSLG, IGF1, IGF2, IGFALS, IGFBP2, IGFBP3, IGFBP4, IGFBP5, IGFBP6, IGFBP7, IL1RAP, IL6ST, ISLR, ITGBL1, ITIH1, ITIH2, ITIH3, ITIH4, JCHAIN, KLKB1, KNG1, KRT2, LAMP2, LCN1, LCP1, LDHB, LEAP2, LMNA, LPA, LRG1, LRP1, LSP1, LTBP1, LTBP2, LTBP4, LTF, LUM, LYVE1, LYZ, MAN1A1, MARCO, MASP1, MASP2, MBL2, MCAM, ME1, MGP, MMP1, MMP2, MMP3, MMP8, MMRN1, MNDA, MRC2, MSN, MST1, MYH9, MYO15A, MYOC, NCAM1, NID2, NPC2, NRP1, NUCB1, NUMA1, OAF, OLFM1, PCOLCE, PDIA3, PEBP1, PEPD, PFN1, PGAM1, PGK1, PGLYRP2, PI16, PIKFYVE, PIP, PLA2G2A, PLA2G7, PLG, PLTP, PLXDC2, PON1, PPIA, PRAP1, PRDX2, PRG4, PROC, PROCR, PROS1, PROZ, PTGDS, PTMA, PTPRG, PTPRJ, PVR, PXDN, QSOX1, RARRES2, RBP4, REG1A, RNASE1, RNASE2, RNASE4, ROBO4, ROCK2, S100A12, S100A4, S100A7, S100A8, S100A9, SAA4, SBSN, SECTM1, SELENOP, SELL, SERPINA10, SERPINA3, SERPINA4, SERPINA5, SERPINA6, SERPINA7, SERPINC1, SERPIND1, SERPINF1, SERPINF2, SERPING1, SH3BGRL3, SHBG, SIGLEC16, SIRPA, SLPI, SLURP1, SOD1, SOD3, SPARC, SPARCL1, SPP1, SPP2, SSC5D, TAF1A, TAGLN2, TF, TFRC, TGFBI, THBS4, TIMD4, TIMP1, TIMP2, TKT, TMSB10, TMSB4X, TNC, TNXB, TPI1, TPM4, TRIM17, TTN, TTR, UBA52, VASN, VCAM1, VCAN, VCL, VIM, VNN1, VSIG4, VTN, VWF, YWHAB, YWHAE, YWHAG, YWHAH, YWHAZ

Column: 12014_2020_9281_MOESM2_ESM.xlsx-Sup_Table_2b_AS_vs_Gout-Gene_Symbol
Genes (491): A1BG, A2M, ABI3BP, ACAN, ACTA1, ACTB, ACTG1, ACTN1, ACTN4, ACTR2, ACTR3, ADAMTS1, ADAMTS13, ADIPOQ, AFM, AGT, AHNAK, AHSG, ALCAM, ALDOA, ALDOC, AMBP, ANG, ANP32A, ANPEP, ANXA1, ANXA2, ANXA3, APCS, APEX1, APOA1, APOA2, APOA4, APOB, APOBR, APOC1, APOC2, APOC3, APOD, APOE, APOF, APOH, APOL1, APOM, ARG1, ARHGAP31, ARHGDIA, ARHGDIB, ARPC1B, ARPC3, ARPC4, ATRN, AXDND1, AXL, AZGP1, AZU1, B2M, BASP1, BCHE, BST1, BTD, C1QA, C1QB, C1QC, C1R, C1RL, C1S, C2, C3, C4A, C4B, C4BPA, C5, C6, C7, C8A, C8B, C8G, C9, CADM1, CALM3, CALML5, CALR, CAMP, CAP1, CAPG, CAPN1, CAPZA1, CAPZB, CASP14, CAT, CCL14, CCL18, CCN2, CD14, CD163, CD248, CD44, CD55, CD59, CD5L, CD84, CD93, CDA, CDH13, CDH5, CDV3, CFB, CFD, CFH, CFHR1, CFHR2, CFHR5, CFI, CFL1, CFP, CHAD, CHI3L1, CHI3L2, CHL1, CILP, CILP2, CLEC3B, CLIC1, CLU, CNDP1, CNTN1, COL18A1, COL1A1, COL1A2, COL3A1, COL4A2, COL5A1, COL5A2, COL6A1, COL6A3, COMP, CORO1A, COTL1, CP, CPB2, CPN1, CPN2, CPPED1, CRIP1, CRISP3, CRP, CRTAC1, CSF1R, CSPG4, CST3, CST6, CSTA, CTBS, CTSB, CTSG, CTSZ, DAG1, DBH, DCD, DCN, DEFA3, DKK3, DPEP2, DSC1, DSC3, DSG2, ECM1, EFEMP1, ENO1, ENPP2, ERH, EZR, F10, F11, F12, F13A1, F13B, F2, F5, F9, FABP5, FAH, FBLN1, FBN1, FBP1, FCGBP, FCGR2A, FCGR3A, FCGR3B, FCN3, FETUB, FGA, FGB, FGFR1, FGG, FGL2, FKBP1A, FLNA, FLT4, FMOD, FN1, FOLR2, FOLR3, FSTL1, FTH1, FTL, GABRG1, GAPDH, GC, GDI2, GGH, GLIPR2, GLRX, GLUL, GMFG, GOLM1, GP1BA, GPI, GPLD1, GPX3, GRN, GSN, GSS, GSTO1, GSTP1, GUCA2A, H1-2, H1-3, H1-4, H1-5, H2AC20, H2BC14, H4C1, HABP2, HAPLN1, HCLS1, HGFAC, HLA-A, HMGA1, HMGB1, HMGB2, HNRNPA1, HNRNPA2B1, HNRNPC, HNRNPD, HNRNPU, HP, HP1BP3, HPX, HRG, HSP90AA1, HSPA1B, HSPA5, HSPA6, HSPA8, HSPG2, HTRA1, ICAM1, ICAM2, ICOSLG, IDH1, IGF1, IGF2, IGFALS, IGFBP2, IGFBP3, IGFBP4, IGFBP5, IGFBP6, IGFBP7, IL1RAP, IL6, IL6ST, ISLR, ITGBL1, ITIH1, ITIH2, ITIH3, ITIH4, JCHAIN, KLKB1, KNG1, KRT2, LAIR1, LAMP2, LASP1, LCN1, LCN2, LCP1, LDHA, LDHB, LEAP2, LGALS1, LMNA, LMNB1, LPA, LRG1, LRP1, LSP1, LTA4H, LTBP1, LTBP2, LTBP4, LTF, LUM, LYVE1, LYZ, MAN1A1, MARCO, MASP1, MASP2, MBL2, MCAM, MDH1, MGP, MIF, MINPP1, MMP1, MMP2, MMP3, MMP8, MMP9, MMRN1, MNDA, MPO, MRC2, MSN, MST1, MTPN, MYH9, MYL12A, MYL6, MYOC, NCAM1, NCF1, NHERF1, NID2, NPC2, NPM1, NRP1, NUCB1, NUCLEOLIN, NUMA1, OAF, OLFM1, ORM1, OSCAR, P4HB, PADI4, PARK7, PCOLCE, PDIA3, PEBP1, PEPD, PFN1, PGAM1, PGD, PGK1, PGLYRP1, PGLYRP2, PI16, PIKFYVE, PIP, PKM, PLA2G2A, PLA2G7, PLEC, PLG, PLXDC2, PON1, POTEJ, PPIA, PRAP1, PRDX1, PRDX2, PRG4, PROC, PROCR, PROS1, PROZ, PSAP, PSMA5, PSMA6, PTGDS, PTMA, PTPRG, PTPRJ, PVR, PXDN, QSOX1, RARRES2, RBMX, RBP4, REG1A, RETN, RNASE1, RNASE2, RNASE3, RNASE4, RNASET2, RNH1, ROBO4, ROCK2, RPL29, S100A12, S100A4, S100A6, S100A7, S100A8, S100A9, S100P, SAA1, SAA2, SAA4, SBSN, SECTM1, SELENOP, SELL, SEMA4B, SERPINA10, SERPINA3, SERPINA4, SERPINA5, SERPINA6, SERPINA7, SERPINB1, SERPINC1, SERPIND1, SERPINF1, SERPINF2, SERPING1, SH3BGRL, SH3BGRL3, SHBG, SIGLEC16, SIRPA, SLPI, SLURP1, SOD1, SOD3, SPARC, SPARCL1, SPP1, SPP2, SSC5D, STMN1, SUMO4, TAF1A, TAGLN2, TALDO1, TBCA, TF, TFRC, TGFBI, THBS4, TIMP1, TIMP2, TKT, TMSB10, TMSB4X, TNC, TNXB, TPI1, TPM3, TPM4, TRIM17, TTN, TTR, TYMP, UBA52, UBE2V1, UGP2, VASN, VASP, VCAM1, VCAN, VCL, VIM, VNN1, VSIG4, VTN, VWF, WARS1, WDR1, YWHAB, YWHAE, YWHAG, YWHAH, YWHAQ, YWHAZ

Column: 12014_2020_9281_MOESM2_ESM.xlsx-Sup_Table_2c_AS_vs_RA-Gene_Symbol
Genes (478): A1BG, A2M, ABI3BP, ACAN, ACTA1, ACTB, ACTG1, ACTN1, ACTN4, ACTR2, ACTR3, ADAMTS1, ADAMTS13, ADIPOQ, AFM, AGT, AHNAK, AHSG, ALCAM, ALDOA, ALDOC, AMBP, ANG, ANP32A, ANPEP, ANXA1, ANXA2, ANXA3, APCS, APEX1, APOA1, APOA2, APOA4, APOB, APOC1, APOC2, APOC3, APOD, APOE, APOF, APOH, APOL1, APOM, ARG1, ARHGAP31, ARHGDIA, ARHGDIB, ARPC1B, ARPC3, ARPC4, ARPC5, ATRN, AXDND1, AXL, AZGP1, AZU1, B2M, BASP1, BCHE, BST1, BTD, C1QA, C1QB, C1QC, C1R, C1RL, C1S, C2, C3, C4A, C4B, C4BPA, C5, C6, C7, C8A, C8B, C8G, C9, CADM1, CALM3, CALR, CAMP, CAP1, CAPG, CAPZA1, CAPZB, CAT, CCL14, CCL18, CCN2, CD14, CD163, CD248, CD44, CD55, CD59, CD5L, CD84, CD93, CDA, CDH13, CDH5, CDV3, CFB, CFD, CFH, CFHR1, CFHR2, CFHR3, CFHR5, CFI, CFL1, CFP, CHAD, CHI3L1, CHI3L2, CHL1, CILP, CILP2, CLEC3B, CLIC1, CLU, CNDP1, CNTN1, COL18A1, COL1A1, COL1A2, COL3A1, COL5A1, COL5A2, COL6A1, COL6A3, COLEC11, COMP, CORO1A, COTL1, CP, CPB2, CPN1, CPN2, CPPED1, CRIP1, CRISP3, CRP, CRTAC1, CSF1R, CSPG4, CST3, CST6, CTBS, CTSB, CTSG, CTSZ, DAG1, DBH, DCD, DCN, DEFA3, DKK3, DSC2, DSC3, DSP, ECM1, EEF2, EFEMP1, ENO1, ENPP2, ERH, EZR, F10, F11, F12, F13A1, F13B, F2, F5, F9, FABP5, FAH, FBLN1, FBN1, FBP1, FCGBP, FCGR2A, FCGR3A, FCGR3B, FCN3, FETUB, FGA, FGB, FGFR1, FGG, FGL2, FKBP1A, FLNA, FMOD, FN1, FOLR2, FOLR3, FSTL1, FTH1, FTL, GABRG1, GAPDH, GC, GDI2, GGH, GLIPR2, GLRX, GMFG, GOLM1, GP1BA, GPI, GPLD1, GPX3, GRN, GSN, GSS, GSTO1, GSTP1, GUCA2A, H1-2, H1-3, H1-4, H1-5, H2AC20, H2BC14, H4C1, HABP2, HAPLN1, HCLS1, HGFAC, HLA-A, HMGB1, HMGB2, HNRNPA1, HNRNPA2B1, HNRNPC, HNRNPD, HNRNPU, HP, HP1BP3, HPX, HRG, HSP90AA1, HSPA1B, HSPA5, HSPA6, HSPA8, HSPG2, HTRA1, ICAM1, ICAM2, IDH1, IGF1, IGF2, IGFALS, IGFBP2, IGFBP3, IGFBP4, IGFBP5, IGFBP6, IGFBP7, IL1RAP, IL6ST, ISLR, ITIH1, ITIH2, ITIH3, ITIH4, JCHAIN, KLKB1, KNG1, KRT2, LAIR1, LAMP2, LASP1, LBP, LCN2, LCP1, LDHA, LDHB, LGALS1, LGALS3BP, LMNA, LMNB1, LPA, LRG1, LRP1, LSP1, LTA4H, LTBP1, LTBP2, LTBP4, LTF, LUM, LYVE1, LYZ, MAN1A1, MARCO, MASP1, MASP2, MBL2, MCAM, MDH1, ME1, MGP, MIF, MINPP1, MMP1, MMP2, MMP3, MMP8, MMP9, MMRN1, MNDA, MPO, MRC2, MSN, MST1, MTPN, MYH9, MYL12A, MYL6, MYOC, NCAM1, NCF1, NHERF1, NPC2, NPM1, NRP1, NUCB1, NUCLEOLIN, NUMA1, OAF, ORM1, ORM2, OSCAR, P4HB, PADI4, PARK7, PCOLCE, PDIA3, PEBP1, PEPD, PFN1, PGAM1, PGD, PGK1, PGLYRP1, PGLYRP2, PI16, PIKFYVE, PKM, PLA2G2A, PLA2G7, PLEC, PLG, PLTP, PLXDC2, PON1, PPIA, PRAP1, PRDX1, PRDX2, PRG4, PROC, PROCR, PROS1, PROZ, PSAP, PSMA5, PSMA6, PTGDS, PTMA, PTPN6, PTPRG, PTPRJ, PVR, PZP, QSOX1, RBMX, RBP4, REG1A, RETN, RNASE1, RNASE2, RNASE3, RNASE4, RNASET2, RNH1, ROBO4, ROCK2, RPL29, S100A12, S100A4, S100A6, S100A8, S100A9, S100P, SAA1, SAA2, SAA4, SBSN, SECTM1, SELENOP, SELL, SEMA4B, SERPINA10, SERPINA3, SERPINA4, SERPINA5, SERPINA6, SERPINA7, SERPINB1, SERPINC1, SERPIND1, SERPINF1, SERPINF2, SERPING1, SH3BGRL, SH3BGRL3, SHBG, SIGLEC16, SIRPA, SLPI, SLURP1, SOD1, SOD3, SPARC, SPARCL1, SPP1, SPP2, SSC5D, STMN1, SUMO4, TAF1A, TAGLN2, TALDO1, TBCA, TF, TGFBI, THBS4, TIMP1, TIMP2, TKT, TMSB10, TMSB4X, TNC, TNXB, TPI1, TPM3, TPM4, TRIM17, TTN, TTR, TYMP, UBA52, UGP2, VASN, VASP, VCAM1, VCAN, VCL, VIM, VNN1, VSIG4, VTN, VWF, WARS1, WDR1, YWHAB, YWHAE, YWHAG, YWHAH, YWHAQ, YWHAZ
